Gene lists read by software from the paper's tables and supplementary files (Rummagene). Names were converted to human gene symbols, whatever the organism studied; row order is not kept.

Genes (10): SPP2, STMN2, CYP1A2, MOXD1, COL10A1, PTGDS, BCAS1, CCL21, CYP2E1, CYP1A1
Column: main.nxml-Table_4-Gene

Paper: PMC11153246
